Source: Rummagene, which extracts columns of genes from supplementary tables. Genes are given as human symbols even where the study used another organism, and not in the table's order.

Genes (6): CD36 LDLR LRP10 LRP4 LRP5 LRP6
Column: 41467_2025_Article_66950.nxml-Table_1-Unnamed_0

Paper: PMC12698850
